Gene lists read by software from the paper's tables and supplementary files (Rummagene). Names were converted to human gene symbols, whatever the organism studied; row order is not kept.

Genes (101): ABCB9 ACTR1A ARL15 ARL3 ARL6IP4 ARPC1A ARPC1B ASTN2 ATP5MF ATP5MF-PTCD1 BANK1 BCL11B BORCS7 BUD31 C1orf185 CCDC62 CCNC CDK2AP1 CDKN2C CENPW CHPT1 COQ3 CPSF4 CYP3A5 CYP3A7 DENR DEPTOR DMRTA2 DRAM1 DSCC1 EPS15 FADS1 FADS2 FADS3 FAF1 FAXC FBXO24 FEN1 FIGNL1 FNDC3A GDF5 GPC2 GRB10 HHIP IGF1 KMT5A LRCH4 MCM2 MGLL MPHOSPH9 MSI1 MTRFR MYRF NRDC NUP37 OGFOD2 OSBPL6 OSBPL9 PAPPA PARPBP PAX3 PDAP1 PILRA PILRB PITPNM2 PLA2G1B PMCH PNISR PODXL2 PPP1R35 PRDM13 PSD PTCD1 PTK2 RAB3B RILPL2 RNF11 SAP25 SBNO1 SIRT4 SLC39A8 SLC44A5 SLC45A4 SLC68A1 SUFU TMEM161B TMEM225B TMEM258 TRIM32 TRIM8 TSTD3P TTC39A USP45 WASHC3 ZBED8L ZCWPW1 ZKSCAN5 ZNF394 ZNF462 ZNF655 ZNF789
Column: 42003_2022_3672_MOESM4_ESM.xlsx-8_FUMA_gene_mapping-Unnamed_8
Caption: 30 distinct genomic loci (Fig. 1a; loci comparison with previous GWAS8 in Supplementary Data **19**)  Supplementary Data 1-21

Paper: PMC9288439
